Paper: PMC7151708
Source: Rummagene, which extracts columns of genes from supplementary tables. Genes are given as human symbols even where the study used another organism, and not in the table's order.

Column: proteomes-08-00004-s001.xlsx-Proteins_Identified_Analyzed-Unnamed_1
Caption: Click here for additional data file
Genes (611): MIF, DCTN1, BROX, LUM, RFESD, ZYX, EIF4A1, KLKB1, EIF2S1, TPM1, NPEPPS, PPBP, EEF2, FDPS, CA1, ST13, MTAP, RAP1B, PGM2, ZNF462, XPO7, EEF1A1, ANXA3, FLOT2, UGP2, LCP1, GLOD4, S100A6, F2, SKP1, ACYP1, MYL6, PROS1, UROD, PPP1R7, FLOT1, VCP, CPB2, TBCA, TPM4, ALDH1A1, CCS, APOM, CARHSP1, PGK1, MSN, C1QB, PSMA4, GC, SNCA, SH3BGRL3, PLEK, PDXP, CUL1, SUMO4, RPLP0, AP2A1, PSMD13, PNP, PON1, APOB, WDR77, APOA4, KRT10, HAGH, PYCR3, PGD, PGLS, AKR7A2, RGS10, GSN, C1QC, RAB1B, HPRT1, PSMA6, ALDOC, UBAC1, OTUB1, FLNA, CLIC1, PGP, MAPRE1, CFH, LRG1, SORD, COPS2, ATP6V1B2, ANXA7, NUDCD2, CNRIP1, FABP5, RRM1, AMBP, COPS3, RAC1, TBCEL, PSMB7, F11, SERPIND1, GPX4, PTPN11, C4BPA, PSMD10, HEBP1, PSMA2, ATRN, EIF5A, PPP2CA, PRMT5, AGO2, CTPS1, FBLN1, SERPINA6, AHSP, AMPD3, KRT2, SPTB, COPS4, AFM, MDH1, C1QA, C7, HSPA8, MYL1, HBB, C5, PSMA1, MTHFD1, PSMB3, GUK1, F12, THBS1, PRDX2, HSPB1, ANK1, DIAPH1, RILP, LDHA, CA3, KRT6B, PSMD11, PIP4K2A, C9, DERA, DCD, GOT1, HBM, DARS1, SELENOP, DCUN1D1, SLC2A1, MPP1, PGLYRP2, AZGP1, VIM, C6, ATIC, CP, FASN, PSMC2, SERPINA7, CCT7, HEBP2, WBP2, S100A4, F5, TPP2, ENO1, UBE2K, RDX, AHCY, BPGM, GPX1, GNPDA1, APCS, CD47, SERPINF1, HINT1, MAPK1, VTN, PPM1A, LTA4H, FKBP1A, TUBB4A, HPR, SPTA1, PLG, STIP1, APOC3, A2M, CAND1, FN1, C2, NSF, SRI, CSTB, MAP2K2, ORM1, IPO9, LGALS3BP, ACP1, UBE2V1, PDLIM1, DDT, ARHGDIB, ACLY, A1BG, UCHL3, NSFL1C, HPX, H1-2, SGTA, RNH1, KRT5, TSN, EZR, UBA1, UBE2N, PKLR, PRPS1, NAP1L1, HGFAC, YWHAE, APOH, LGALS3, AGT, CAPZB, TAGLN2, ALDH16A1, HBD, PFKL, FCN3, PFKM, C3, GSTP1, GLIPR2, PSMA7, RAB8A, CLTC, DPP3, HSP90AA1, KRT1, APOC2, TLN1, APOE, PSMD4, ARHGDIA, CLNS1A, AKR1A1, PSMC3, CCT8, VTA1, PCMT1, RIC8A, CAPZA1, ARPC2, PPP6R1, PARK7, APRT, HRG, CUL2, PF4, CFL1, MTPN, NAPA, BLVRA, ECM1, MRI1, APEH, RBP4, GYPC, PSMG4, CCT4, WARS1, COASY, PEPD, HBZ, UROS, PCBP1, TNNT3, PTK2B, PSMD2, SLC4A1, CMBL, STX7, EIF4B, IGLL5, GPI, CFB, PAFAH1B1, DBNL, USP9X, PSME1, PSMG1, C1RL, ACTB, PA2G4, RUVBL2, OLA1, XPO1, RAB10, SERPINA1, CMPK1, PFN1, TKT, ITIH4, NME1, APOA1, PTPA, TPI1, ATG3, LDHB, SERPINA5, NUTF2, SH3BGRL, PSMB5, GLRX3, PSMD3, HDHD2, ITPA, IDE, ATP2B4, PDCD6, FGA, PCBP2, TXNRD1, NAPRT, NEDD8, PSMA5, ALDOA, NANS, ITIH3, ACTR2, LBP, STOM, PHPT1, TXNL1, RAB11B, MAPK1IP1L, GSR, BLMH, PAFAH1B3, G6PD, GPLD1, IDH1, C8B, CPN2, EIF6, ACTR1A, TTR, CCT5, HP, DNAJA4, UFM1, APOD, IPO5, TUBB1, EPB41, PPA1, PSMD12, LPA, PEBP1, APOL1, DYNC1H1, GYPA, SMIM1, CAPN1, NAV3, PITHD1, PSMD9, CPN1, VCL, PSMC4, PFAS, YWHAZ, ALB, TALDO1, TGM2, DDB1, ENDOD1, CPPED1, C1R, CCT6A, ARHGAP1, GGCT, FGB, TPM3, ITGB3, AK1, TANGO2, LZIC, KRT9, MPST, TGFBI, USP5, BID, CORO1A, PSMB6, YWHAG, OXSR1, CAVIN2, UBE2V2, RPIA, PPP2R1A, NME2, ADK, WDR1, PSMB4, UBE2L3, PSMA3, FN3K, IAH1, TMSB4X, BBS4, RAB6A, RAD23B, SELENBP1, ADD2, IRAG2, VASP, KNG1, DNM2, EPB42, PSMC5, DHRS11, SERPINA4, TUBB, LANCL1, C1S, CAP1, AKR1B1, PSMD7, DDI2, S100P, HNRNPA1, FERMT3, ORM2, MYL4, QDPR, ITIH1, SERPINC1, YOD1, SIL1, HSPA5, MPO, CCT2, KRT14, CFI, RANBP1, GPX3, GSTM2, USP15, HSP90AB1, CSNK1A1, USP14, GDI2, FH, IGFALS, RAB5C, TMOD1, YWHAQ, RPE, C8A, CRLF3, GMPR, GLRX, ANKRD65, ACAT2, FSCN1, GCLC, PSMC1, SERPINA3, PAICS, CAPNS1, CRKL, CNTN1, UBR4, HBQ1, GNAI2, TCP1, ANXA5, RAB1A, PKM, KEL, GCLM, SERPINB1, SAA4, RNF123, PITPNA, C4A, HRNR, ARG1, IPO7, KATNAL2, GRHPR, RAB21, HMBS, TUBA1B, ANXA1, ANXA4, GPS1, TXN, NIF3L1, SUGT1, PRPSAP2, ALDH9A1, AHSG, SOD1, COPS6, CNDP2, ITIH2, RHCE, SHBG, FAH, ALAD, RAD23A, APOC1, TKFC, EIF2S3, PSME2, PLIN3, PSMF1, PIN1, GLO1, CFHR1, IL10, LASP1, PSMB1, HSPA4, COPS8, HERC5, ESD, PSMC6, CARM1, CA2, RBX1, FGG, PRDX5, UBE2O, HBG2, ITGA2B, ENO2, YWHAB, S100A9, HBG1, STMN2, TF, RAN, FN3KRP, PPIA, DMTN, SERPING1, S100A8, PSMD1, AAMDC, EIF5, GFUS, ABHD14B, ACTN1, C8G, APOA2, ADSL, CAST, ABCE1, SBSN, F10, CCT3, PGAM1, PPP6C, CLU, FSCB, TUBA4A, CBR1, PSMB2, SEC14L4, DNPH1, PDCD6IP, SPTBN5, ADD1, FARSA, GAPDH, RSU1, PGM2L1, VWF, PURA, PRDX6, FBXO7, PSMG3, NAP1L4, TXNDC17, PRDX1, LXN, MYH9, PSMD6, GSS, DCXR, CLEC3B, GSTO1, F13A1, CAT, BLVRB, DNAJB2, PSMD5, GP1BA, KPNB1, JCHAIN, CZIB, SERPINF2, RAB5B, ATP6V1A, COPS5

Column: proteomes-08-00004.nxml--Gene
Caption: Weeks 20 to 23 showed that 31 proteins were upregulated (Table 1) and 35 (**Table 2**)  Proteins downregulated (n = 35) during the last month (Weeks 20 to 23) of the Antarctica trek compared to Weeks 5 to 8 (Greenland training) (adjusted p-value < 0.100). Proteins are ordered by log -old decrease. Proteins in bold were involved with the immune response in protein–protein interaction (PPI) networks. † = extracellular or secreted; ‡ = intracellularACLYYWHAEARF1; ARF3PSMC6PSMD9PSMC5PA2G4HSPA1A; HSPA1BXPO7IL10CAPZA1IGLV1-47IGKCLGALS3LCP1CALM1,2,3PCBP1AHSPRGS10CPPED1DHRS11ADKSTMN2FSCBEEF2YWHAB;YWHAG;YWHAQITGB3RAB6AEEF1A1HBMHIST1H2BB-K, M–OCLLU1OSDYNC1H1S100A9S100A8
Genes (13): ADK, HBM, XPO7, PSMC5, RGS10, PSMD9, DHRS11, YWHAE, PCBP1, FSCB, PSMC6, AHSP, STMN2
